Paper: PMC9746690
Source: Rummagene, which extracts columns of genes from supplementary tables. Genes are given as human symbols even where the study used another organism, and not in the table's order.

Column: fcac309.nxml--CSF_protein; fcac309.nxml--Unnamed_0
Caption: were performed on unadjusted values using Spearman’s rank correlation in all HD mutation carriers (**Table 3**)  Correlations of CSF protein levels with clinical measures of disease severityρALBAPOEBDNFC1QBC1QCC4BC7CHI3L1CLUCNR1CTSDCYCSDRD1DRD2FAT2GNALIDO1IGF2IGHG1NEFLPDE10APDYNPENKPPP1R1BSIGMAR1TTR
Genes (25): ALB, APOE, BDNF, C1QB, C1QC, C4B, C7, CHI3L1, CLU, CNR1, CTSD, CYCS, DRD1, DRD2, FAT2, GNAL, IDO1, IGF2, NEFL, PDE10A, PDYN, PENK, PPP1R1B, SIGMAR1, TTR
